Paper: PMC7564074
Gene lists read by software from the paper's tables and supplementary files (Rummagene). Names were converted to human gene symbols, whatever the organism studied; row order is not kept.

Column: cancers-12-02525.nxml--Cytokine
Caption: CCL4 in CLL patients show strong reduction upon ibrutinib treatment compared to other cytokines (**Table 1**)  Selected cytokines of the B cell lymphoma micro-environment and alterations of their plasma levelsCLL vs. Healthy ControlsCCL3CCL4CXCL12CXCL13IL-4IL-6IL-10TNFαCSF-1
Genes (8): CCL3 CCL4 CSF1 CXCL12 CXCL13 IL10 IL4 IL6
